Paper: PMC8827039
Source: Rummagene, which extracts columns of genes from supplementary tables. Genes are given as human symbols even where the study used another organism, and not in the table's order.

Column: DataSheet_1.xlsx-TFRES-TF
Caption: Click here for additional data file
Genes (439): PAX5 CAMTA1 STAT4 NFE2L1 KLF9 ISL1 RARA EMX1 BBX HOXA2 BARX2 STAT1 THAP11 NFKB2 HEY1 CTCFL E2F1 MYC RFX7 ATF1 NR4A1 ELF1 FOXC1 SOX4 MYNN PIAS1 MEIS2 ETV7 SNAPC4 IRF5 SATB1 SNAI1 SPI1 NR2F2 ETS1 FOXO3 MEOX2 ALX4 SMAD5 GRHL2 NEUROD2 IRX5 GLIS1 RCOR1 HOXA1 ESRRA SP3 EGR2 WIZ ZNF12 TP53 SOX2 LCOR EGR1 PBX3 RBPJ PRDM1 CDX2 MAFF HNF1A HBP1 ID1 HOXD9 ID2 HAND2 CLOCK GATA3 FOXP3 LHX4 TAL1 STAT3 E2F4 CREB3L4 HOXA6 ELF4 NCOR1 TOX4 SOX17 ZBTB4 BMAL2 OTX1 SOX9 ELK1 ETV5 DLX2 GLIS3 FOXO1 MAFK HMGN3 HOXB5 ZBTB2 HSF4 MSX1 HOXB6 AR TCF12 ARID3A HMGA1 BCL6 RFX2 HHEX NRF1 SREBF2 ARNT MAFG SALL4 NCOR2 HES2 FOXQ1 ISL2 ATF6 NR1I2 FOXG1 HOXC6 AHR SIX5 TERF1 JDP2 DBP ELF2 GZF1 XBP1 CAMTA2 E2F7 HOXB2 NFE2L3 E2F2 USF1 NFATC4 FOXK1 RLF FOXK2 TERF2 HIC2 HES1 SP4 PRDM4 KLF10 ZNF84 FOXJ2 ZBTB7A ZNF552 KLF6 ZNF384 HOXD1 BHLHE40 PPARA GABPA CEBPG RFX5 TCF3 KLF4 E2F3 MIXL1 ZBTB44 ATF7 BACH1 HOXC13 NR1H2 ATF5 HIVEP1 BCLAF1 HINFP HSF1 AEBP2 FOXF2 IKZF5 EOMES NKX3-1 HIVEP3 MAZ ZNF236 CREM ZFAT CDX1 KLF1 NR2F1 KDM5B NFIL3 EHF ZNF274 ZMIZ1 MYB TEAD4 GATA1 UBP1 NFYB OVOL2 LEF1 UBTF TEAD1 DMRT1 MEIS3 NR3C2 BMAL1 STAT6 SETDB1 PITX1 TEAD2 RARG MTF1 TBX3 TFAP4 ZNF263 ZBED4 IRF9 SMAD4 ZNF407 MAFB REST LHX6 ELK4 ZBTB7B LHX5 CREB3L1 HES7 GRHL1 ARNT2 GATA2 IRF8 TFDP1 ZNF217 CUX1 JUN KLF11 MNT THAP4 DLX1 SPIB NSD2 TCF7L1 SPDEF HOXB4 NFATC3 MAX BATF TCF21 PLAG1 HESX1 NFIC CEBPA RELA ZZZ3 ADNP ASH1L CIC SMARCC1 MBD4 ZFP42 NFE2 PGR MYBL1 NR1H3 MEF2A ELK3 TFCP2 KLF15 STAT2 MXI1 IRX2 NFYA NR5A2 NFKB1 JUND FOXP1 SMAD1 ADNP2 NANOG PATZ1 KLF13 E2F8 MEF2D ETV4 ZFHX3 TP63 LHX2 ZNF581 MBD3 FOXF1 KDM5A DDIT3 GFI1B EBF1 ASCL1 KLF3 RUNX3 CREB3L2 ESR2 ZEB1 KLF5 HEYL PAX6 ZNF639 NR2C2 FOXO4 GLI2 CTCF RORA MITF ATF3 ID4 MXD1 NR2F6 MBD2 ETV1 TFEB SREBF1 ZNF143 FOSL2 FOSL1 NFAT5 SP1 ATF2 RFX1 NFYC HNF4G ID3 HES5 GMEB1 FOXH1 HIF1A ZNF83 USF2 SNAI2 TBP BACH2 GLI1 EPAS1 ASCL2 GATA6 MZF1 SRF ZNF250 GLI3 EVX1 FOSB E2F6 YBX1 TP73 HOXB13 AFF4 PPARG CEBPB CREBL2 FOXA1 GMEB2 TCF7 MEF2C IKZF1 ERG RELB IRF3 TSHZ1 ZBTB17 CDC5L TFAM HOXA10 SP2 GLIS2 TFAP2A NR5A1 TFE3 LCORL DLX4 LYL1 CBFB CASZ1 ZNF266 THAP1 ZBTB24 RUNX1 NFIB ZNF281 ZIC2 FOXM1 POU5F1 NFE2L2 HOXB7 ELF3 POU2F2 FOS RAX2 ETS2 TGIF1 TFAP2C AFF1 IRF2 ZBTB39 VDR MSC MTA3 FOXP2 BARHL1 CREB1 CEBPZ VEZF1 TFDP2 LMX1B HES4 MECOM ZKSCAN1 ERF HNF4A BATF3 TCFL5 TCF7L2 IRF4 SMARCC2 NR1D1 NR3C1 NFATC1 RUNX2 BCL11A ZFX NKX6-1 CEBPD IRX3 PROX1 ZNF3 MXD3 IRF1 MAF YY1 JUNB SMAD3 FOXD2 CREB3 BHLHE41 NHLH1 PBX2 TCF4 PBX1 MSX2 ESR1 STAT5A ETV6 NR4A2 DLX6 MYBL2

Column: DataSheet_1.xlsx-TF-LNC-Factors
Caption: Click here for additional data file
Genes (29): RUNX1 SPDEF GLI1 FOXC1 SOX9 ETS1 RCOR1 NFE2 HAND2 DLX2 NR1I2 ESR1 KLF5 E2F3 BHLHE40 USF2 AHR VDR MXD1 HINFP NR3C1 MYC STAT4 ZFHX3 ISL1 SMAD4 HOXB6 HOXA2 E2F2
